Paper: PMC8400543
Source: Rummagene, which extracts columns of genes from supplementary tables. Genes are given as human symbols even where the study used another organism, and not in the table's order.

Column: medicina-57-00754.nxml--Receptor
Genes (7): CCR1, CCR2, CCR8, CD40, CXCR2, CXCR3, CXCR4
